Paper: PMC10915629
Gene lists read by software from the paper's tables and supplementary files (Rummagene). Names were converted to human gene symbols, whatever the organism studied; row order is not kept.

Column: mmc3.xlsx-IPA_Can_PW_all-Unnamed_27
Genes (11): RAP2A, RCOR2, SERPINF1, SIX1, SLC15A1, SYMPK, TPH2, TRPM2, USP9Y, WT1, ZBTB16

Column: mmc4.xlsx-IPA_Analyses_ready_molecules-Unnamed_1
Genes (749): AADAT, ABCB11, ABCG2, ABCG5, ABCG8, ABHD14B, ABHD17B, ABHD2, ABHD6, ABLIM1, ABLIM3, ABTB2, ACACA, ACACB, ACLY, ACOT2, ACSL1, ACSL4, ACSL5, ACSM5, ACSS2, ACY3, ADAM23, ADAMTS6, ADAP2, ADCK5, ADGRE1, ADGRE5, ADGRF1, ADGRF5, ADH4, ADPGK, AGPAT2, AGXT, AHCTF1, AHCYL2, AKR1B10, ALDH4A1, AMDHD1, AMT, ANGPTL4, ANK3, ANKS4B, ANO6, APEX2, APOA5, APOBEC1, AQP8, AREL1, ARFGAP3, ARHGAP32, ARL15, ARRDC3, ARRDC4, ARSA, ASAP2, ASPG, ATAD1, ATL2, ATP11B, ATP1B3, ATP2A2, ATP2B4, ATP5MC1, ATP6AP2, ATP6V0A2, ATP6V1D, AXL, AZIN1, B3GALT1, B4GALT1, BAIAP2, BANK1, BAZ1A, BCL2L1, BCL3, BCO2, BEND7, BHLHE40, BIN2, BMAL1, BMP10, BMPR2, BTG2, BTG3, C1QA, C1QB, C1QC, C1RL, C3AR1, C6, C8A, C9, CA1, CA14, CA5A, CA8, CALN1, CAMK1D, CARHSP1, CASP1, CASP4, CASP6, CASP8, CBFB, CBL, CCDC152, CCDC171, CCN1, CCNE2, CCNG2, CCP110, CCR5, CD163, CD180, CD300LD, CD38, CD44, CD53, CD55, CD5L, CD68, CD74, CD86, CDC14B, CDC25A, CDH5, CDKN1A, CEBPD, CEBPE, CEP170, CEP97, CEPT1, CERS6, CES4A, CFP, CHD4, CHKA, CHRNA2, CHRNA4, CIART, CLDN3, CLEC12A, CLEC1B, CLEC4F, CLEC7A, CLEC9A, CLOCK, CLPX, CMTM6, CNTRL, COQ5, CP, CPD, CPEB4, CPNE8, CPSF4L, CPT2, CRAT, CREB3L2, CRELD2, CROT, CRTAP, CRY1, CRYBG3, CRYL1, CSF1R, CTIF, CTSS, CYB5B, CYBB, CYP17A1, CYP1A2, CYP26A1, CYP2C18, CYP2C8, CYP2U1, CYP3A7, CYP4A11, CYP4A22, CYP51A1, CYP7B1, DBP, DCAF10, DCLRE1A, DDHD1, DDHD2, DENND2B, DESI2, DHCR7, DHX9, DIO1, DNAJB9, DNAJC18, DOCK10, DOCK11, DPY19L1, DRAM2, DSC2, DUSP1, DUSP6, E2F3, E2F8, EDEM3, EEF1E1, EEIG1, EEPD1, EHHADH, EIF1AX, EIF4E3, ELMOD3, ELOVL3, EMP3, ENPP2, EPHA1, EPHA2, ERBB3, ERBB4, ERGIC2, ERMP1, ERO1A, ETFBKMT, ETHE1, ETNK2, EVI2A, F11, F8, FADS6, FAM107A, FAM114A1, FAM135A, FAM13B, FAM47E, FAS, FASN, FBXO21, FBXO33, FCER1G, FCGR2A, FDFT1, FDPS, FGFR2, FIGN, FITM2, FKBP5, FLCN, FLVCR1, FMN1, FMNL2, FMO3, FMO4, FNDC3B, FNIP2, FOLR2, FOXA3, FPR1, FPR2, FTL, FYB1, FZD4, G0S2, G3BP2, G6PD, GABARAPL1, GADD45G, GALNT2, GAREM1, GAS7, GATC, GBP6, GCH1, GCK, GCKR, GCNT2, GCNT4, GDA, GDE1, GFPT1, GFRA1, GIN1, GINM1, GJC3, GLRX, GLS2, GNAT1, GNPNAT1, GPAM, GPAT4, GPR12, GPR65, GPT, GRAMD2B, GSAP, GSTA5, GSTM1, GSTM2, GSTM4, GTPBP4, H2BC4, HACL1, HAL, HCK, HDAC11, HEATR1, HEATR5A, HEBP1, HECTD2, HERPUD1, HIP1R, HLA-DQA1, HLA-DQB1, HMGCR, HMGCS1, HMOX1, HNF4A, HPRT1, HPS3, HSD17B7, HSD3B7, HSPA13, HYCC2, ICAM1, ICOS, IDI1, IDO2, IFFO2, IFI16, IFI30, IFNGR1, IGF1, IGFBP1, IGSF6, IL17RA, IL1R1, IL2RG, IL6R, IL6ST, IMPACT, INHBC, INSIG1, INSIG2, INTS6L, IQGAP1, IRF2BP2, ITGA5, ITGAL, ITGB2, ITGB3, IVNS1ABP, JADE1, JADE2, KBTBD8, KCNJ16, KCNT2, KDM7A, KDSR, KLB, KLF12, KLK3, KRT18, KRT8, LAIR1, LAPTM5, LARP4, LBP, LCP2, LDHA, LDLR, LDLRAD4, LECT2, LEO1, LGALSL, LGMN, LGR5, LILRA5, LILRB3, LILRB4, LNX2, LONRF1, LONRF3, LPCAT2, LPGAT1, LPIN1, LRG1, LRIT1, LRIT2, LRRC58, LRTM1, LSG1, LSS, LY86, LYRM4, LYSMD3, LYVE1, LYZ, MAL2, MDFIC, MED14, MEGF9, MEIOB, MFSD2A, MGAT2, MGLL, MGST3, MICAL2, MID1IP1, MIER3, MIF, MKI67, MKRN2OS, MLXIP, MMAB, MME, MMGT1, MMP14, MOSPD1, MRAP, MRC1, MRTFB, MSMO1, MSR1, MT-ND6, MTHFD1, MTMR4, MVD, MVK, MYLIP, MYO1E, MYO9A, NAB2, NACC1, NAMPT, NARF, NCEH1, NCKAP1L, NCOA4, NDUFA8, NEB, NECAB1, NEDD4L, NEK7, NET1, NFE2L2, NFIL3, NFXL1, NGEF, NIT2, NLRP12, NOCT, NOL10, NOL8, NOP56, NOP58, NPC1, NR1D1, NR1D2, NR2F2, NR3C2, NR5A2, NRN1, NRP1, NSD3, NSDHL, NUCKS1, NUDT2, OAF, OCLN, OGT, OLFML1, OPLAH, OR5M9, OSBPL11, OSGIN2, OSMR, OTUD6B, P2RY13, PAOX, PBX3, PCGF6, PCSK9, PCTP, PDE4B, PDGFC, PDK2, PDK4, PDZD8, PER3, PEX11A, PFKFB1, PHF20L1, PHF8, PHLDB2, PIGM, PIGU, PIK3C2G, PIK3R1, PILRA, PIM1, PKHD1, PKLR, PLA2G4A, PLD4, PLEKHA1, PLEKHB1, PLIN3, PLIN4, PLIN5, PLLP, PLPP3, PMVK, PNPLA6, PNRC1, POU2F1, PPIL6, PPIP5K2, PPM1D, PPM1K, PPME1, PPP1R13B, PPP1R3B, PPP1R9A, PPP6C, PRCP, PRDX6, PREPL, PRKAA1, PRKAA2, PRKCA, PRKCI, PRKD3, PRLR, PRMT3, PROB1, PROS1, PROX1, PRSS8, PSTPIP2, PTBP2, PTP4A1, PTPRC, PURG, PXMP4, QDPR, QSOX1, RAB30, RAC2, RAD51C, RALGAPA1, RANBP3L, RARRES1, RASA2, RASAL2, RBBP8, RC3H2, RCAN1, RDH11, RELA, RETSAT, RGS1, RGS16, RGS5, RHOB, RHOBTB1, RIGI, RIPK1, RNF144B, RNF152, RNF19A, RNF217, RNF43, RORA, RORC, RPS11, RRN3, SAA2-SAA4, SAMHD1, SAV1, SC5D, SCAPER, SCARA5, SCCPDH, SCNN1A, SERINC3, SERPINA3, SERPINE2, SERPINF2, SGK2, SGMS2, SH3BGRL, SHANK2, SHLD2, SHMT1, SHMT2, SHTN1, SIGLEC1, SIRPA, SKIL, SLC10A2, SLC11A1, SLC12A2, SLC16A1, SLC17A5, SLC18B1, SLC20A1, SLC20A2, SLC22A5, SLC23A1, SLC25A20, SLC25A30, SLC25A33, SLC26A1, SLC2A1, SLC2A2, SLC2A5, SLC2A9, SLC30A10, SLC30A4, SLC30A5, SLC35E3, SLC36A4, SLC38A3, SLC39A14, SLC39A6, SLC41A2, SLC43A3, SLC45A3, SLC7A2, SLC9A6, SLCO2B1, SMIM7, SNX16, SNX5, SOAT1, SOAT2, SOCS2, SORBS1, SORBS3, SOWAHB, SPC25, SPI1, SPIC, SPRY4, SPTBN2, SQLE, SRD5A2, SREBF1, SREBF2, SRM, ST3GAL1, ST3GAL5, STARD4, STAT3, STEAP4, SUCNR1, SUCO, SULT1C2, SVIL, SYT1, SYVN1, TACC1, TACC2, TARS1, TBC1D8, TBCEL, TCEA3, TDP2, TEF, THEMIS2, THNSL2, THRSP, TIMD4, TIPE3, TLCD4, TLE1, TLR7, TLR8, TM4SF1, TM4SF4, TM6SF2, TMC7, TMED5, TMEM144, TMEM170A, TMEM218, TMEM50B, TMEM64, TMEM86B, TMEM97, TMTC3, TMX1, TMX4, TNFRSF12A, TNFRSF19, TNFRSF1B, TNPO3, TNS1, TNS2, TOP2A, TOR3A, TP53INP1, TP53INP2, TPP1, TRAF6, TRAM2, TSKU, TSPAN4, TSPYL2, TSR1, TTC32, TTC36, TTPAL, TUBB2A, TUFT1, TYROBP, UBA6, UBC, UBE2G2, UCP2, UGP2, UGT2B17, UNC93A, UPP2, USP1, USP53, UTP14C, VCAM1, VIM, VMP1, VNN1, VPS33B, VSIG4, WBP1L, WDR43, WDR74, WRNIP1, WWOX, XBP1, XKR9, YPEL2, ZBTB16, ZBTB21, ZC3H6, ZC3H7A, ZDHHC13, ZFYVE16, ZNF518A, ZNF705A, ZXDB, ZYG11A

Column: mmc4.xlsx-IPA_Analyses_ready_molecules-Unnamed_6
Genes (1131): AACS, AADAT, AAMP, AASDHPPT, ABCB1, ABCB4, ABCB7, ABCC6, ABCE1, ABCG5, ABCG8, ABHD17C, ABHD4, ABLIM3, ACAA1, ACLY, ACOT13, ACOT4, ACOX2, ACSL5, ACSM5, ACSS2, ACTN1, ACVR2A, ADAM23, ADAMTS6, ADGRA3, ADGRF5, ADI1, ADPGK, ADRA1B, ADRB3, AGL, AGO2, AGPAT2, AGT, AHCTF1, AHR, AK2, AK4, AKAP8, AKAP8L, AKIRIN1, AKR7A2, ALAD, ALDH4A1, ALDH6A1, ALG12, ALG2, AMD1, AMDHD1, ANAPC13, ANGPTL4, ANGPTL8, ANK3, ANKS4B, AOX1, AP1G1, AP2A2, AP3M1, AP5M1, AREL1, ARF4, ARF5, ARFGAP3, ARFGEF1, ARHGAP32, ARHGAP5, ARHGDIA, ARL5A, ARRDC3, ARRDC4, ARSA, ASAP2, ASCC3, ASPA, ASPG, ATAD1, ATAD3A, ATG12, ATG13, ATG3, ATG4A, ATG4C, ATL2, ATOSA, ATP11C, ATP13A3, ATP2A2, ATP2B4, ATP2C1, ATP5MC1, ATP5PO, ATP6V0B, ATP6V0E1, ATP7A, ATP8B1, AVPR1A, BAAT, BABAM1, BAG1, BAG3, BBOX1, BCCIP, BCL2L1, BCL3, BDH2, BEND3, BGN, BHLHE40, BHMT, BIN3, BLNK, BLOC1S2, BLTP3B, BMAL1, BMPR2, BNIP3, BRAP, BRCA2, BSG, BTAF1, BTBD1, BUB3, BUD13, C1RL, C2CD2L, C6, C8G, CAB39L, CABYR, CACUL1, CACYBP, CAMSAP2, CAND1, CASD1, CASP3, CASP8, CBL, CBLL1, CCDC122, CCDC124, CCDC127, CCDC159, CCDC171, CCDC28A, CCDC57, CCN6, CCNC, CCNG1, CCNG2, CCNI, CCS, CDC25A, CDC27, CDIPT, CDK13, CDKN1A, CEACAM1, CEBPA, CEBPE, CEPT1, CES1, CETN3, CFDP1, CGN, CGNL1, CHCHD1, CHCHD10, CHD2, CHD3, CHERP, CHKA, CHMP2A, CHMP2B, CHMP3, CHMP4B, CHORDC1, CHP1, CHRNA2, CIART, CIBAR1, CILK1, CIRSR, CLDN3, CLDND1, CLOCK, CLPX, CLTC, CMTM6, CMTM8, CNMD, COA3, COA7, COASY, COL18A1, COPA, COQ5, COX17, COX20, COX4I1, COX5A, COX7A1, COX7A2, COX7A2L, COXFA4, CPOX, CPQ, CPSF4L, CPT2, CRCP, CREB3L2, CRELD2, CRIPT, CRLS1, CROT, CRP, CRTAP, CRTC2, CRY1, CRYBG3, CRYL1, CSE1L, CSGALNACT2, CSRP2, CTSB, CTSV, CUL2, CUTC, CWC15, CYCS, CYP26A1, CYP27A1, CYP2C8, CYP39A1, CYP4A11, CYP4A22, CYP8B1, DAAM1, DAD1, DAZAP2, DBI, DBP, DBT, DCAF1, DCAF10, DCLRE1A, DCLRE1B, DDO, DDRGK1, DDX18, DECR2, DENND10, DENND4C, DEPDC7, DESI2, DHFR, DIS3, DIXDC1, DLST, DMXL1, DNAAF5, DNAJA1, DNAJB11, DNAJB9, DNAJC15, DPAGT1, DPH6, DPY19L1, DRAM2, DSC2, DSG1, DYNLL2, DYNLT1, E2F3, E2F4, E2F5, ECHDC2, EDEM1, EDEM3, EDF1, EDNRB, EEF1B2, EEIG1, EEPD1, EFCAB14, EGLN3, EI24, EIF1AX, EIF2AK3, EIF2S3, EIF3F, EIF4E, ELL2, ELMOD3, ELOVL3, ELP2, ENTPD1, ENTPD5, ENTPD7, EOGT, EPHA1, EPHX1, ERBB4, ERO1A, ERO1B, ERP44, EXOSC7, F10, F3, F5, F8, F9, FAABTP, FABP1, FADS6, FAIM, FAM107A, FAM135A, FAM32A, FAM47E, FASN, FASTKD2, FAT1, FBF1, FBXL20, FBXO21, FBXO33, FBXO8, FBXW5, FCF1, FCGRT, FDFT1, FDPS, FKBP2, FKBP5, FMN1, FMO4, FN3K, FNDC3A, FNIP2, FOXA3, FRG1, FTCD, FTL, FTSJ1, FUOM, G0S2, G3BP2, GAA, GABARAPL1, GADD45A, GADD45G, GALNT2, GAREM1, GATC, GBF1, GCH1, GCHFR, GCKR, GDAP2, GDF10, GFPT1, GFRA1, GIN1, GINM1, GJB4, GLA, GLDC, GLRX, GLRX5, GLS2, GLT1D1, GMCL1, GMFG, GMNN, GMPS, GNA13, GOLPH3L, GOLT1B, GPAM, GPC4, GPCPD1, GPRIN3, GPT, GPX3, GRK3, GRM8, GRPEL1, GSK3A, GSK3B, GSTA5, GTF3A, GTPBP10, GYS2, H2AC11, H2AC14, H2AZ2, H2BC1, H2BC10, H2BC14, H2BC17, H4C1, H4C11, H4C6, H4C9, HAAO, HAGH, HCFC2, HEATR1, HEATR5A, HEBP1, HECTD2, HERPUD1, HES6, HIKESHI, HINT1, HINT2, HIPK1, HIPK2, HIPK3, HIVEP2, HMGB2, HMGCR, HMGCS1, HNF4A, HNRNPA0, HNRNPL, HOMER2, HPRT1, HPS3, HSD3B1, HSP90AA1, HSPA13, HSPA4L, HSPA5, HSPB1, HSPH1, HUS1, HYOU1, HYPK, IARS1, IARS2, IBTK, IDI1, IER2, IFI44, IFITM2, IGSF11, IL15RA, IL17RB, IL1A, IL1R1, IL6R, IL6ST, IMPACT, INHBC, INHBE, INMT, INPP5A, INSIG1, INSIG2, INTS2, INTS3, IPO7, ITFG1, IVNS1ABP, IWS1, IZUMO4, JAM2, KBTBD7, KCNJ13, KHNYN, KIFAP3, KIN, KLC1, KLF3, KLF9, KLHL28, KMT5A, KPNA1, KRIT1, KRT18, KRT8, KYAT1, KYNU, LAMTOR4, LAMTOR5, LARP1, LARP4, LARP4B, LARP7, LCAT, LCOR, LDLR, LDLRAD4, LEAP2, LENG8, LGALS3BP, LGALS4, LGALS9B, LIMA1, LIN37, LMF1, LNX2, LONRF3, LPCAT3, LPGAT1, LPIN1, LPP, LRIT1, LRIT2, LRP5, LRRC58, LRRC8C, LSG1, LSS, LUC7L2, LURAP1L, LY96, LYRM4, LYSMD3, LYST, LZTS3, MAGOH, MAL2, MANEA, MAP2K6, MAPK1IP1L, MAPK6, MAVS, MCEE, MCRIP2, MED14, MED30, MEGF9, MEIOB, METAP1, METTL5, MFAP3, MFSD2A, MFSD6, MGAT2, MGLL, MGST3, MICAL2, MID1IP1, MIER3, MKRN2OS, MLEC, MLF2, MLXIPL, MMGT1, MMP14, MMUT, MNAT1, MND1, MOB1A, MOSPD1, MPC1, MPV17L2, MPZL2, MRAP, MRPL14, MRPL18, MRPL2, MRPL27, MRPL41, MRPL45, MRPS18C, MRPS21, MSMO1, MSRB1, MTCH2, MTERF3, MTHFD1, MTHFD1L, MTMR4, MTMR6, MUSTN1, MVP, MYL6, MYO1B, MYO1E, NAA16, NAALADL2, NAB2, NACC1, NAF1, NAPEPLD, NBAS, NBEAL1, NCAM2, NCBP1, NCKAP1, NCOA4, NCSTN, NDEL1, NDUFA13, NDUFA2, NDUFA6, NDUFA8, NDUFB10, NDUFB6, NDUFB8, NDUFS3, NDUFS4, NEDD4L, NEDD8, NEK7, NEO1, NF1, NFATC3, NFE2L2, NFIL3, NFXL1, NGEF, NHERF2, NICN1, NIP7, NIPA2, NIPSNAP2, NIT2, NLRC5, NLRP12, NLRP6, NME2, NMI, NMRK1, NOCT, NOL7, NOL8, NR1D1, NR1D2, NR1H4, NR1I3, NR3C2, NSDHL, NSMCE2, NSUN3, NUDCD1, NUDT12, NUP35, OAF, OCIAD2, OCLN, ODC1, OGT, OLFML1, OR5M11, OSBPL3, OSGIN2, OSMR, OTUD6B, OXNAD1, P3H2, P4HA1, PABPN1, PAICS, PAN2, PAOX, PAPOLG, PARD3B, PBX3, PCSK9, PCYT2, PDAP1, PDCD6IP, PDCL3, PDE12, PDGFC, PDHA1, PDIA4, PDZD8, PECR, PER3, PET100, PFDN1, PFDN5, PFDN6, PFKFB2, PHB2, PHF2, PHF20L1, PHF8, PHOSPHO2, PIAS2, PID1, PIGA, PIGM, PIGU, PIK3C2A, PIN4, PIR, PJA2, PKLR, PKNOX1, PLBD1, PLEKHB1, PLEKHJ1, PLIN3, PLIN5, PLK2, PLRG1, PMVK, PNKD, PNN, PNO1, PNP, PNRC1, POLG2, POLR1D, POLR1F, POLR2A, POLR2F, POLR2K, POLR3GL, PPIP5K2, PPM1K, PPM1L, PPME1, PPP1R9A, PPP2R1A, PPP2R5E, PPP4R3B, PPP6C, PRAF2, PRCP, PRDM4, PRDM9, PRDX6, PRELID1, PRELP, PREPL, PRKAA1, PRKCI, PRMT3, PRMT5, PRMT6, PROC, PRODH2, PRPF18, PRR14, PRR16, PRSS8, PSMA4, PSMA7, PSMB5, PSMD5, PSME4, PTDSS1, PTEN, PTK2, PTP4A1, PTPN9, PTS, PTTG1, PURB, PUS3, PXK, PXMP4, QDPR, QPCTL, QPRT, QSER1, QSOX1, R3HDM1, RAB24, RAB43, RAD17, RAD51C, RALGAPA1, RALGAPB, RANBP3L, RAP1GDS1, RARRES2, RASSF3, RB1, RBM4, RBPMS2, RC3H1, RC3H2, RCAN1, RDH10, RDH11, REEP4, REL, RELA, RETREG1, RFK, RFXANK, RGS16, RILP, RIN2, RLF, RNASEH2C, RNF144B, RNF149, RNF152, RNF217, RNF225, RPE, RPF2, RPL19, RPL22, RPL26, RPL32, RPL35, RPL37, RPL37A, RPL39, RPL5, RPL7, RPL7A, RPL7L1, RPP38, RPP40, RPS10, RPS11, RPS12, RPS16, RPS17, RPS18, RPS21, RPS25, RPS26, RPS27A, RPS27L, RPS28, RPS5, RPS8, SAA2-SAA4, SAFB, SAMD1, SC5D, SCAMP3, SCCPDH, SCNN1A, SCPEP1, SDC4, SDHAF4, SEC23B, SEC23IP, SEC24B, SEC24D, SEC61B, SEL1L, SELENOI, SELENOO, SEPHS2, SERINC1, SERINC3, SERPINE2, SFMBT1, SFT2D2, SH3BGRL, SHLD2, SHOC2, SHPK, SHROOM1, SIAE, SIKE1, SIRT2, SIRT3, SKIL, SLAIN2, SLC12A2, SLC12A7, SLC16A1, SLC16A10, SLC17A5, SLC17A9, SLC18B1, SLC19A2, SLC23A2, SLC25A15, SLC25A20, SLC25A22, SLC25A47, SLC26A1, SLC2A9, SLC30A10, SLC30A4, SLC30A5, SLC30A6, SLC31A2, SLC35A5, SLC35B1, SLC38A3, SLC39A14, SLC39A6, SLC39A8, SLC45A3, SLC48A1, SLC49A4, SLC4A4, SLC5A3, SLC9A6, SLCO2A1, SLIRP, SMAD9, SMDT1, SMURF1, SNAPC5, SNRNP27, SNRNP70, SNRPD1, SNRPD2, SNRPD3, SNRPF, SNTB1, SNX16, SNX29, SOAT2, SORBS1, SORBS2, SOS1, SOS2, SOWAHB, SPATA13, SPC24, SPINK5, SPP2, SPRY2, SPRY4, SPTBN2, SPTLC2, SREBF1, SRM, SRPRB, SRSF2, SRSF9, SS18L2, SSR4, ST3GAL1, ST3GAL4, ST3GAL5, STARD4, STAT3, STIP1, STT3B, SUCNR1, SUCO, SULT1C2, SUMO1, SUOX, SUPT6H, SVIL, SWT1, SYCP3, SYF2, SYNGR2, SYNJ1, SYTL1, SYVN1, TAB2, TACC2, TACSTD2, TAF15, TAF4B, TAOK2, TAOK3, TAPT1, TARS1, TASOR2, TAT, TBC1D30, TBC1D8, TBCA, TBCB, TBCCD1, TC2N, TCEA3, TCEAL9, TCN2, TDP2, TEF, TENT5A, TESK2, TESMIN, TEX2, TFAM, TFB2M, TFG, THRSP, TIAM2, TIGD5, TIMM13, TIMM8B, TK1, TKFC, TLCD1, TLCD4, TM4SF1, TM9SF2, TM9SF3, TMC7, TMED7, TMEM106A, TMEM131, TMEM14C, TMEM167A, TMEM170A, TMEM170B, TMEM219, TMEM25, TMEM256, TMEM33, TMEM39A, TMEM47, TMEM50B, TMEM59, TMEM64, TMEM97, TMT1B, TMTC3, TMX1, TNFRSF12A, TNPO3, TNS1, TOB2, TOGARAM1, TOMM22, TOMM7, TOR1B, TOX4, TP53, TP53I11, TP53INP2, TPI1, TPP1, TRAF6, TRAM2, TRAPPC13, TRIM26, TRIM33, TRIM5, TRIP11, TSPAN31, TSR1, TTC23, TTC32, TTC36, TTC39C, TTPA, TTPAL, TUBA1A, TUBA1B, TUBA1C, TUBB2A, TUBG1, TUBGCP4, TWF1, TXNDC11, TXNL1, UAP1, UBA3, UBA6, UBC, UBE2F, UBE2G2, UBE2N, UBE2Q2, UBE2V1, UBR3, UBXN1, UGT2B10, UGT2B17, UGT3A1, UHMK1, UPF3B, UPRT, UQCR10, UQCRC1, UQCRQ, URAD, URB2, USO1, USP1, USP25, USP31, USP34, USP38, USP39, USP42, USP53, USPL1, UTP14C, UTP3, UTP4, VAMP7, VAMP8, VCPIP1, VEGFA, VKORC1L1, VMA22, VMP1, VPS25, VPS33B, VPS35, VPS37A, VWCE, WBP1L, WDR36, WDR74, WDR83OS, WEE1, WHAMM, WNK1, WWOX, XPA, YEATS4, YOD1, YPEL2, ZBTB16, ZBTB21, ZBTB41, ZC3H6, ZCRB1, ZFAND2A, ZFR, ZFYVE16, ZMAT2, ZNF23, ZNF266, ZNF518A, ZNF605, ZNF654, ZPR1, ZSWIM1, ZXDB

Column: mmc4.xlsx-IPA_Analyses_ready_molecules-Unnamed_11
Genes (552): AAMP, ABCB11, ABCC2, ABCG2, ACACA, ACLY, ACOT12, ACOT4, ACOX1, ACSM3, ACTR6, ADAMDEC1, ADAP2, ADCK5, ADGRE1, ADHFE1, AGT, AHSA1, ALG14, ALG5, AMD1, AMT, ANAPC13, ANGPTL4, ANTKMT, ANXA4, AOAH, AP3M1, APIP, APOA5, APRT, ARL15, ARPC1B, ARSA, ATP2B4, ATP5IF1, ATP5MK, ATP6V0B, ATP6V1D, ATP6V1E1, AURKAIP1, B3GALT1, B4GALT1, BAIAP2, BANK1, BBS4, BET1L, BHMT2, BIN3, BLOC1S1, BNIP3L, BRAP, BRCC3, BRK1, BTG2, BTLA, C1QA, C1QB, C1QC, C2, C3AR1, CALHM6, CALN1, CCDC117, CCDC125, CCDC152, CCDC25, CCN1, CCNQ, CCS, CD163, CD180, CD300LD, CD48, CD53, CD5L, CD68, CD74, CDA, CETN3, CFAP36, CFAP54, CFP, CHCHD1, CHCHD10, CHMP4B, CIRBP, CIRSR, CLEC12A, CLEC1B, CLEC4F, CMC1, CNOT4, COLEC11, COLEC12, COMMD4, COPS5, COX17, COX5A, COX7A2L, CPB2, CPD, CPT1A, CRCP, CRP, CRY1, CRYBG1, CSF1R, CSRP3, CST3, CTSF, CTSO, CTSS, CTSV, CUTC, CWC15, CXCL13, CYB5B, CYBB, CYP27A1, CYP2C8, CYP39A1, CYP3A5, CYP3A7, CYP51A1, DBI, DBP, DCTN3, DCTPP1, DDHD2, DHCR7, DHRS4, DIO1, DMAC1, DMTF1, DNAJB1, DNAJC15, DNAJC19, DOCK10, DUSP22, DUSP6, ECT2, EDF1, EEF1B2, EFNA5, EGLN3, ELMOD3, ELP3, EMC4, EMC7, EMP3, ENPP2, EPHA2, EPSTI1, ERCC3, ERMP1, ETFRF1, ETHE1, F3, FABP1, FABP2, FABP7, FADS2, FAM174A, FANCL, FASN, FBXO31, FCER1G, FCGR1A, FDFT1, FDPS, FHIT, FITM1, FITM2, FKBP2, FKBP4, FNTA, FOLR2, FUBP1, FZD4, FZD8, G0S2, GABARAPL2, GALK2, GAS6, GBP2, GBP6, GCNT2, GDA, GDE1, GFRA1, GINM1, GINS4, GJB4, GLRX5, GLT1D1, GLUL, GPAT3, GPAT4, GPR155, GPR52, GPR65, GPX6, GRB7, GRHPR, GRIA3, GRK3, GSDMD, GSTA3, GSTM1, GSTM4, GSTP1, H1-2, H2AC20, H2BC1, H2BC14, H2BC6, HACD3, HADH, HARS1, HDAC4, HIGD2A, HIPK2, HIVEP1, HJV, HLA-DQA1, HLA-DQB1, HMGCS1, HMOX1, HNMT, HNRNPA0, HNRNPH1, HSD17B13, HSD17B7, HSP90AA1, HSP90AB1, HSPA5, HSPA8, HYOU1, HYPK, IAH1, IDH3B, IDI1, IFI16, IFI30, IFIT1B, IFIT3, IFT20, IGFALS, IGFBP1, IL18, IMP3, INSIG1, INTS6, INTS7, IRF7, IRGM, IRS1, ISOC1, JADE1, KANSL1L, KCNJ16, KCNJ8, KCNT2, KDSR, KLF15, KLK3, KMT2E, KPNA4, KYAT3, LAIR1, LDHA, LDHD, LEO1, LGALS9B, LGALSL, LGMN, LIMS2, LIN7C, LITAF, LONRF3, LRG1, LSM4, LSS, LY86, LYZ, MAP2K2, MBL2, MCEE, MCRIP2, MED10, MED30, METTL5, MFSD1, MICOS10, MICU2, MID1IP1, MIGA2, MKI67, MLX, MPHOSPH6, MRPL18, MRPL43, MRPS18C, MRPS21, MSMO1, MSR1, MT-CO2, MVD, MVK, MYC, MYD88, NAA16, NAA38, NAALADL2, NAMPT, NAP1L1, NCEH1, NCKAP1L, NDUFA13, NDUFA8, NDUFB6, NDUFB9, NDUFS8, NEUROD1, NFIL3, NIPSNAP2, NLRP12, NMRK1, NOL7, NOXRED1, NR1D1, NR1D2, NR1I2, NR2F2, NR5A2, NREP, NSDHL, NSMCE2, NUCKS1, NUCLEOLIN, NUFIP1, OCIAD2, OGT, OPLAH, OR1I1, OR2W1, OR56A4, OR5AK2, OR7D4, ORMDL3, OSBPL3, OSBPL8, PALMD, PAPOLA, PCP4, PDCD6, PDGFRL, PDXK, PEX16, PEX3, PFDN5, PFDN6, PFKFB3, PIM1, PIN4, PKP2, PLA2G12B, PLA2G6, PLCB1, PLK2, PLLP, POLR1D, POLR2B, POLR2F, POLR2K, POP4, PPARA, PPIF, PPP1R3B, PRKD3, PROB1, PROK1, PROX1, PRP4K, PRR14, PSMA7, PSMB10, PSMB8, PSMD10, PSMG2, PSTPIP2, PTEN, PTS, QPRT, RAB12, RAB30, RAB43, RABAC1, RAPH1, RASAL2, RASSF4, RBBP6, RDH11, REL, RGS4, RMDN2, RNASEH2B, RNF144B, RNF7, RORC, RP9, RPL15, RPL19, RPL22, RPL35, RPP40, RPS10, RPS21, RPS25, RPS26, RPS27L, RPS8, RRAGA, RSAD2, RWDD1, SACK1F, SALL1, SC5D, SCAF4, SCAMP5, SCARA5, SCPEP1, SDHAF1, SDHAF4, SDR42E1, SDR9C7, SELENOO, SELL, SGK2, SGMS2, SH3BP5, SIVA1, SKIL, SLC16A10, SLC17A5, SLC19A2, SLC22A25, SLC22A5, SLC25A30, SLC25A33, SLC25A4, SLC25A47, SLC2A1, SLC35F6, SLC45A3, SMDT1, SMIM19, SMPDL3A, SNAPC5, SNAPIN, SNRPF, SNTB1, SNTG2, SNX29, SNX4, SOCS2, SOS1, SOS2, SPC25, SQLE, SSH2, ST3GAL5, STAP1, STARD4, STEAP4, STIP1, SYAP1, SYCP3, TAF15, TBCEL, TEFM, TFAM, TFB1M, TGFBI, THOC3, TIMCC, TIMD4, TIMM21, TIMM8B, TIPIN, TLE1, TLE4, TLR5, TMA7, TMED5, TMEM242, TMEM256, TMEM67, TNFAIP2, TNFRSF12A, TNFRSF1B, TOMM20, TOMM7, TOR1B, TOR3A, TP53, TP53INP2, TPD52L1, TRIM7, TSC22D3, TSPAN4, TSTD1, TTC14, TTC38, TUBA1A, TUBA1B, TUBA1C, TUBA4A, TXNDC17, TXNL4B, UBE2U, UBXN8, UCHL5, UCP2, UGP2, UGT2B7, UNC93A, UQCC3, USPL1, VAC14, VCAM1, VIM, VPS28, VPS36, VSIG4, XKR9, XPA, XTBD1, ZBTB16, ZBTB41, ZDHHC13, ZFC3H1, ZMAT2, ZNF207, ZNF23, ZNF442, ZNF559-ZNF177, ZNF705A, ZNF717, ZSWIM7, ZYG11A
